Paper: PMC6629068
Source: Rummagene, which extracts columns of genes from supplementary tables. Genes are given as human symbols even where the study used another organism, and not in the table's order.

Column: pone.0219322.s004.csv--Gene
Caption: Genes in the six.rf.10 model.Gene names and descriptions for the best performing 10-probe 6-class multinomial random forest model.(CSV)  Click here for additional data file
Genes (9): C1QB CERKL CD160 LAG3 ZDHHC19 ID3 CD40LG GBP6 CD36

Column: pone.0219322.s005.csv--ILMN_Gene
Caption: a set of eight genes similarly downregulated in active TB and upregulated in HIV (**S2 Table**)  LAG3 correlated genes.Illumina probe IDs with accompanying gene names strongly correlated with LAG3 in the combined South Africa and Malawi (GSE37250) datasets.(CSV)  Click here for additional data file
Genes (6): EOMES CCL5 LAG3 CD8A MCOLN2 NKG7

Column: pone.0219322.s007.csv--ILMN_Gene
Caption: gene. At a more permissive correlation threshold (ρ>0.6), CERKL was correlated with 9 genes (**S4 Table**)  CERKL correlated genes.Illumina probe IDs with accompanying gene names strongly correlated with CERKL in the combined South Africa and Malawi (GSE37250) datasets.(CSV)  Click here for additional data file
Genes (9): PABPC1 MYL12A SEMA3E CALML4 HEATR1 LRRFIP1 MRPS25 CERKL TRIM13
